Paper: PMC12877072
Source: Rummagene, which extracts columns of genes from supplementary tables. Genes are given as human symbols even where the study used another organism, and not in the table's order.

Column: 41531_2025_1250_MOESM1_ESM.docx-7-Gene
Genes (5): CERS2, ISCA1, PDE6B, GAPDH, PTGES

Column: 41531_2025_1250_MOESM2_ESM.pdf-0-Unnamed_1
Genes (19): CLCN7, CYP46A1, DDHD2, RETSAT, DHDH, POMT2, FDFT1, MGST2, ATP8B4, GNPTG, STARD7, SLC44A1, AKR7A2, ATP11B, NME3, MCOLN3, HSD3B7, PI4K2B, ARSA

Column: 41531_2025_1250_MOESM2_ESM.pdf-1-Unnamed_0
Genes (22): CPT1A, SLC41A1, BST1, PIKFYVE, COQ5, PCBD2, GBE1, NT5C, TST, ENPP5, SCAP, GCH1, IDUA, B3GAT2, PIGL, PFKFB4, SLC11A2, ATP7B, PDE6B, SLC6A12, TRPM4, LPGAT1

Column: 41531_2025_1250_MOESM2_ESM.pdf-2-Unnamed_0
Genes (22): SLC26A1, LYG1, NUDT15, CERS2, NDUFB1, AMPD3, AUH, PPA2, SDHC, SNCA, NAA30, DGKQ, NAAA, ISCA1, ITPKB, SLC14A1, ALKBH8, GBGT1, ARNT, GALNT6, DBT, HILPDA

Column: 41531_2025_1250_MOESM2_ESM.pdf-3-Unnamed_0
Genes (21): SLC45A3, NMRAL1, STARD4, HPGDS, GALK2, MCOLN2, ELOVL7, ANKRD2, DHRS4, INPP1, AQP3, EXTL2, PTGES, SLC2A13, ME3, CTBP1, ABCB9, AK4, HPD, ABHD6, SLC25A4

Column: 41531_2025_1250_MOESM2_ESM.pdf-4-Unnamed_0
Genes (22): ABO, CYRIB, P4HTM, SLC16A5, NME6, KCNAB1, GLDC, AQP11, NUDT16, PFAS, HSD17B1, ABCD2, VKORC1, SLC6A19, ACSF3, B3GNT5, PDHB, MLXIP, KCTD6, KCNMB3, GLRX, AK8

Column: 41531_2025_1250_MOESM2_ESM.pdf-5-DPM3
Genes (20): NME2, ACBD4, FADS3, MGAM, TRPV2, KCTD2, KCTD21, DHRS4L2, FAHD1, GM2A, SLC26A6, PIGP, ATP2A1, PGAM5, CYP21A2, SULT1A1, PNPLA1, ABCF1, APOBR, NRIP1

Column: 41531_2025_1250_MOESM2_ESM.pdf-6-Unnamed_0
Genes (18): KCNAB2, NUDT16L1, SLC26A1, DPEP1, CLCN7, FABP6, MICAL3, AKR1B1, NT5DC2, ABO, NME3, AOAH, SLC16A5, HAGH, ACSF3, EXTL2, PPOX, TNXB

Column: 41531_2025_1250_MOESM2_ESM.pdf-7-NUDT16L1
Genes (21): ABO, B3GALT5, PDK2, DEGS2, PDE6B, SLC25A47, SLC16A5, SLC25A1, ASPG, CLCN7, SLC45A4, HAGH, GPT, DGKQ, CMPK1, ENPP4, CHST4, TNXB, CPT1B, KCNA1, ATP8B4

Column: 41531_2025_1250_MOESM2_ESM.pdf-8-SLC25A24
Genes (18): HS3ST6, SLC45A3, SDR42E1, GRIN3B, AADACL3, KCNQ3, TRPM2, SMPDL3A, ELOVL7, PDE6B, ABCC1, CLCN7, GBA3, GALC, NOX3, EPHX4, KCNK9, SLC25A46

Column: 41531_2025_1250_MOESM2_ESM.pdf-9-SREBF1
Genes (19): PTGES, SLC26A1, SULT1A2, EGLN3, SLC25A41, ELOVL7, SLC25A19, TCN2, ATP11A, ENPP4, HSD3B7, SLC45A4, SLC49A3, DGKQ, SLC13A5, TTYH3, AMPD3, APOL1, SNCA

Column: 41531_2025_1250_MOESM2_ESM.pdf-10-NT5C
Genes (21): PLPP3, ACMSD, SLC45A4, FDFT1, SLC1A6, PDE6B, GCNT4, SLC27A2, GGH, HS3ST6, ASPA, ABCA13, KCNE3, IL6, ACBD3, GALK2, SLC44A4, INPP5B, PDE8B, MGAT5, SLC27A1

Column: 41531_2025_1250_MOESM2_ESM.pdf-11-Unnamed_0
Genes (19): SLC45A4, TRPM2, IP6K2, HS3ST6, PGAM2, GCNT4, SLC25A2, NME3, SLC44A4, KCNH3, CLCN7, TTYH3, TYW5, GCK, DGUOK, INPP1, DPEP1, C2, ACMSD

Column: 41531_2025_1250_MOESM2_ESM.pdf-12-SLC39A13
Genes (19): TNXB, SLC26A1, KCNQ1, SREBF1, CHPT1, SLC16A3, PTGES, GSTM2, SMPD4, GABRG1, SCN3B, PDK2, B3GALT5, NUDT16L1, KCNK9, H6PD, HSD3B7, HAGH, P2RX2

Column: 41531_2025_1250_MOESM2_ESM.pdf-13-ITPKB
Genes (21): SLC45A4, ATP2A1, CTBP1, LPIN1, SLC6A5, KCNE3, ENPP2, PDE9A, SLC38A3, SLC26A9, DDAH2, GFPT2, SULT1A2, PON2, CACNA1H, SLC43A2, ABCA4, BEST4, ACSF3, GRIN3B, ACOX3

Column: 41531_2025_1250_MOESM2_ESM.pdf-14-SULT2B1
Genes (21): PIK3R5, HSD17B14, TRPM7, SLC9A3, CLCN7, QTGAL, ITPKB, SLC26A9, CTBP1, GCNT4, APEH, TTYH3, GLT8D2, SLC26A6, TH, SULT2B1, DGKQ, ABCC5, ABHD6, GALC, KDM2B

Column: 41531_2025_1250_MOESM2_ESM.pdf-15-CLCN7
Genes (20): ABCA7, SLC49A3, HSD3B7, ATP2A1, CERS2, GALK2, QSOX2, CLCN7, SLC44A3, ATP4B, ATP6V1H, GPT, NUDT16L1, GPX6, TRPM5, CYP1A1, DGKQ, ASL, TTYH3, ACSF3

Column: 41531_2025_1250_MOESM2_ESM.pdf-16-GPD1
Genes (19): GSTM2, DGKQ, COX7A2, NXN, PIGQ, KCNN3, CLCN7, SPNS1, ATIC, SLC25A2, TTYH3, NME3, MICAL3, SLC45A4, ATP5MC2, ALKBH3, TRPC6, ALOX12B, HYAL1

Column: 41531_2025_1250_MOESM2_ESM.pdf-17-MFSD7
Genes (20): ALAS1, SLC44A4, PDHB, SLC41A3, TNXB, PDK4, IFI30, SLC45A4, ASPG, SLC6A1, CLCN7, CERS2, SLC35F1, ALDH1L1, PON1, SMPDL3B, SLC25A2, KCTD11, SLC25A45, HAGH

Column: 41531_2025_1250_MOESM2_ESM.pdf-18-CLCN7
Genes (20): CMBL, NXN, ISCA1, PON1, SPNS1, NME3, SLC26A1, ACSF3, MGAT5, CLCN7, SLC47A1, NME6, KCTD2, SREBF1, SLC46A2, APRT, SLC16A3, SULT2B1, DAGLB, TRPM2

Column: 41531_2025_1250_MOESM2_ESM.pdf-19-DCTD
Genes (20): NUDT16L1, CLCN7, FDFT1, ADH6, HK2, SLC45A3, QTGAL, SREBF1, SLC43A2, TH, TTYH3, NME3, GRIN3B, SLC9A5, NDUFA5, H6PD, GCNT4, ACSF3, PDE9A, TRPV2

Column: 41531_2025_1250_MOESM2_ESM.pdf-20-GRIN2C
Genes (19): QSOX1, SLC26A9, IDUA, B4GALNT1, PDHB, COX4I1, SLC12A7, FUT7, HSD3B7, ACSF3, SREBF1, KCTD6, SLC25A47, FAHD1, ATP8B4, TRPM4, NXN, KCNN3, ABCC1

Column: 41531_2025_1250_MOESM2_ESM.pdf-21-KCNH3
Genes (21): TRPM4, SLC25A47, ATP2A1, TNXB, ABCA7, KCNQ1, NUDT16L1, CMPK1, ACSF3, TRPM8, ISYNA1, LCLAT1, NME3, SLC46A2, CHRNA10, ASPG, SULT2B1, ASS1, COQ8A, HSD3B7, IDUA

Column: 41531_2025_1250_MOESM2_ESM.pdf-22-DGKQ
Genes (20): UGGT2, KCTD14, SLC6A5, AGXT, DDAH1, KCNQ1, SDR9C7, PDE6B, CA12, SLC46A2, SLC45A3, GRIN2C, ECHDC2, SNCA, MCOLN2, PDK4, SLC2A8, PPCDC, PLD6, TAP2

Column: 41531_2025_1250_MOESM2_ESM.pdf-23-P2RX2
Genes (18): TRPM5, KCNMB3, HPDL, PDE10A, PGAM2, ITPKB, NXN, ST3GAL1, PDE6H, ACAD9, CYP1A1, SLC6A9, QSOX1, D2HGDH, COX7A2, GRIN2C, ABO, SLC45A3

Column: 41531_2025_1250_MOESM2_ESM.pdf-24-ENO1
Genes (20): CYP1A1, ECHDC2, KCTD1, PDE6B, INPP5E, GFPT1, TYW5, RYR3, SCP2, IP6K1, KCNAB3, LARGE2, CERS2, TNXB, ABO, GCNT4, ASS1, IFI30, MICAL1, B3GALNT1

Column: 41531_2025_1250_MOESM2_ESM.pdf-25-ACOX2
Genes (20): ABO, PTGES, SLC43A2, ISCA1, SLC20A2, HPDL, TNXB, SULT2B1, KCNA6, SLC44A4, QSOX2, TH, PDE6B, TTYH3, KCNV2, SCN3B, ADSS1, TRPM5, NALCN, GOT2

Column: 41531_2025_1250_MOESM2_ESM.pdf-26-ATP8B4
Genes (19): GRHPR, SLC2A8, HPDL, SLC39A11, GPT, GABRG1, SLC15A2, SLC6A7, GALNT10, ABO, SREBF1, ISYNA1, PIK3R5, KCNAB3, CLCN7, HAS1, TTYH3, SLC16A3, GLRX

Column: 41531_2025_1250_MOESM2_ESM.pdf-27-SLC26A1
Genes (20): PGS1, ITPKB, SCN3B, KCNA3, ALKBH3, SLC61A1, KCTD14, HMGCLL1, TNXB, GABRB3, SLC45A3, FASN, IFI30, C3, HSD17B14, SLC6A1, GRIN2C, PON1, CYP11B2, FABP6

Column: 41531_2025_1250_MOESM2_ESM.pdf-28-SLC45A4
Genes (21): GALNT10, GAA, SREBF1, KCTD6, KCNN3, POMT2, GABRG1, ACBD6, NME3, SLC25A19, SLC45A4, HSD17B14, GPT, CHST4, KCTD14, PDE8B, GRIN2B, RDH14, ELOVL7, SLC16A5, HAGH

Column: 41531_2025_1250_MOESM2_ESM.pdf-29-SLC45A4
Genes (21): PDE6B, SLC45A4, SLC27A2, TH, PAM, GRIN2C, CLCN3, NUDT17, NME3, PON1, APOL1, SLC27A1, TNXB, KCNE3, KCTD14, SLC2A13, DAGLB, CTBP1, ISYNA1, GNPTAB, MDH2

Column: 41531_2025_1250_MOESM2_ESM.pdf-30-COX7A2
Genes (21): SLC45A3, APOL1, ABHD6, HSD3B2, DGKQ, AGXT, ANGPTL4, GPT, CYP1A1, SLC75A1, SLC43A2, B3GNT4, SLCO4C1, GPX6, DAGLB, MICAL1, DPYSL2, GALNT1, TNXB, MCOLN2, AMPD3

Column: 41531_2025_1250_MOESM2_ESM.pdf-31-CERS2
Genes (20): HTATIP2, AOAH, LYPLAL1, NDUFA9, COX7A2, HTR3C, PDE8B, PLA2G7, SLC6A7, SPTLC2, CHRNA5, SLC41A1, DGKQ, NXN, GALNT9, MGAT5, CYBRD1, ALOX12, SLC49A3, KCNK3

Column: 41531_2025_1250_MOESM2_ESM.pdf-32-BLVRA
Genes (21): ATP8B4, SLC33A2, ENPP2, LSS, ENPP4, SLC45A4, RDH5, HK3, SLC16A5, ATP4B, TAP2, DGKQ, SCN3B, FABP6, KCTD1, EBPL, IYD, SLC16A3, GLB1L, NT5C, LCT

Column: 41531_2025_1250_MOESM2_ESM.pdf-33-NME6
Genes (20): DEGS2, SLC28A3, TTYH3, SULT2B1, UGGT2, TNXB, ASPG, INSIG1, GRIN3B, GSTM2, PTGR3, GPD1L, PDE6B, GPD1, GCNT4, PGAM2, GALNT10, CYP46A1, ITPKB, ATP8B4

Column: 41531_2025_1250_MOESM2_ESM.pdf-34-PDE6B
Genes (21): IDUA, B3GNT5, TTYH3, SLC26A1, PDK4, KCNA1, PDK2, FASN, NT5DC3, GABRB3, FDFT1, TRPM5, SLC25A17, SCN8A, PPARD, PYROXD1, CERS2, SLC13A5, HSD17B4, PTGR3, ISYNA1

Column: 41531_2025_1250_MOESM2_ESM.pdf-35-PDE6B
Genes (18): GABRB3, TTYH3, NUDT18, MCOLN2, PDHX, UGGT2, CHRNA5, ME3, P2RX2, KCNK9, SMPDL3B, PCK2, KCTD15, PLPPR3, GSTA4, SLC45A4, DGKQ, TAP2

Column: 41531_2025_1250_MOESM2_ESM.pdf-36-TRPM7
Genes (20): GLYATL1, ENPP2, DIO3, ISYNA1, SLC26A1, TRPC6, TTYH3, PDK2, ME3, SLC25A15, SLC49A3, DERA, GCNT4, ENPP4, PXDN, GPT, CDADC1, CACNA1E, HACL2, SLC25A29

Column: 41531_2025_1250_MOESM2_ESM.pdf-37-TTYH3
Genes (20): ATP5PO, PDE6B, CMPK1, SLC6A7, TTYH3, SLC39A14, ACAD9, IDUA, HK3, ABO, TRPV1, H6PD, GPT, SLC36A2, AGXT, KCNQ1, SLC61A1, GPD1, TH, DGKQ

Column: 41531_2025_1250_MOESM2_ESM.pdf-38-CHRNB2
Genes (21): PON1, PDE4D, RYR3, PDK1, BEST4, TH, LGSN, SLC39A14, ATP5F1A, SLC60A1, B4GALNT3, TNXB, PLD6, SLC25A1, GFPT1, PDHB, CACNA1E, KCTD2, TTYH3, INPP1, MICAL1

Column: 41531_2025_1250_MOESM2_ESM.pdf-39-MFSD7
Genes (21): SPART, C3, FASN, ACAD9, KCNA4, PDE11A, ISYNA1, GLT1D1, UCP3, BCAT1, LDLR, SREBF1, HTR3C, TAP2, SULT1A1, CYP46A1, CLCN3, CERS2, PDHB, GRIN3B, PGAM2

Column: 41531_2025_1250_MOESM2_ESM.pdf-40-SULT1A1
Genes (17): NOX4, SLC44A4, HPDL, APRT, ACSF3, ACMSD, SLC36A3, SLC45A4, PDE6B, HSD3B7, SLC47A1, NAA40, PTGES, CA8, CLCN7, PLPPR3, AQP1

Column: 41531_2025_1250_MOESM2_ESM.pdf-41-GLYATL1
Genes (14): SLC39A11, B3GNT5, PDE6B, SLC25A2, STEAP2, ADCY9, VKORC1, TRPM5, FABP6, GABRB3, GALNT9, ACSF3, SCN3B, GPD1

Column: 41531_2025_1250_MOESM2_ESM.pdf-49-CYP46A1
Genes (5): GLDC, CYP46A1, ENPP5, DBT, DPM3

Column: 41531_2025_1250_MOESM2_ESM.pdf-62-SYMBOL
Genes (38): AMPD3, SLC44A5, MYC, PLCG1, HSD3B7, CHI3L1, ETFA, SCN4A, POMT2, ALDOB, COX15, BPHL, OGFOD1, SLC2A1, NAT14, UPB1, LPCAT2, ALMS1, CRYZ, CLC, HADHA, FAH, DBH, GSTO2, ATP6V0E1, SIRT5, NME3, HAGH, GCK, KCNC3, FUT8, NME4, KCNJ2, CDS2, FDFT1, MAN1A1, ENO3, GFER

Column: 41531_2025_1250_MOESM2_ESM.pdf-63-SLC5A2
Genes (43): GALNT2, ADH5, SLC61A1, PLIN4, CMPK1, CMBL, P4HTM, PIGN, PI4K2A, PTDSS1, TXNRD2, GSTO1, PDE6D, ADCY9, DHRS13, THEM4, DUS3L, LSS, UQCRQ, APEH, NAT1, ETFDH, GART, SLC5A11, CYP4F3, ABCA13, SLC25A32, NUDT13, ADPGK, ISCA2, KCNA6, ACAD8, SLC35B4, AMT, UQCRB, TNXB, STARD4, SGPL1, ADO, SLC13A4, FN3K, LIPC, SLC22A15

Column: 41531_2025_1250_MOESM2_ESM.pdf-64-SYMBOL
Genes (38): SLC4A11, TNFRSF1A, SLC38A1, OAS1, EHHADH, ISYNA1, HIF1A, CA2, PI4K2B, ST3GAL4, EXTL3, OAS3, LDHB, KCTD10, MVK, NAA40, SYNJ2, LHPP, HSD3B7, KCNAB2, BST1, ATP1B3, MLYCD, SLC25A36, GUCY2C, AK1, ATP2B4, IDH3B, ABCC6, LIPA, SLC6A12, CLCN3, SLC39A14, SLC5A5, ENO1, CHRNE, GNPTAB, MANBAL

Column: 41531_2025_1250_MOESM2_ESM.pdf-65-SCP2
Genes (39): SOD1, SLC25A35, ECHDC2, NDUFAF1, CHST12, SLC39A1, ABCD3, ADCY4, CYP17A1, PDSS1, SLC26A1, LYG1, LIPT1, CYP4V2, POMT1, AQP10, ASPHD2, IDUA, IMPA2, KCNH3, ATP1B1, AASDHPPT, COX16, MMAB, FDX1, NUDT7, ATIC, ELOVL4, SCCPDH, AANAT, CDO1, COX6B1, SLC46A2, NAAA, SLC25A38, SNCA, SLC12A9, MOCS1, FTO

Column: 41531_2025_1250_MOESM2_ESM.pdf-66-ABCB9
Genes (43): SGPL1, ALOX15, KDM1B, TCN2, SLC9A9, UGT8, GLYCTK, ACOX2, CANT1, GPT2, ACBD4, TAP2, CYP4F3, CYP4F12, PIGN, IMPDH2, VDAC2, B3GALT6, VKORC1, APEH, COXFA4, CACNA1C, ACOX1, AQP11, GUSB, PIGO, COQ7, DDAH1, INPP5B, SLC3A2, BSCL2, ELOVL7, NDUFAF2, KCNJ15, TXNRD1, HPGD, P4HTM, CTBP1, COQ2, COX8A, DCXR, CNP, PGM5

Column: 41531_2025_1250_MOESM2_ESM.pdf-67-AGPAT1
Genes (10): ATP6V1E2, NME2, CYP21A2, AS3MT, MICAL3, ATP6V1G2, ITGB3, PLA2G4B, DDAH2, ABCF1

Column: 41531_2025_1250_MOESM2_ESM.pdf-68-SYMBOL
Genes (39): HIF1A, TCIRG1, CLCN7, NDUFS8, ISYNA1, RDH11, CPT1A, CACNA2D2, SLC25A17, B3GAT2, NAGLU, INPP5A, PTGR1, CETP, CDIPT, CLCN3, HAGH, SLC6A12, NT5C2, PIGL, PKD1, MCCC1, GNPTG, ABCA7, PI4K2B, GCK, SLC4A11, HTATIP2, CYP46A1, NAGPA, POMT2, NME3, ATP11B, SLC16A6, PMM1, KEAP1, ARSA, ATP8B4, SLC75A1

Column: 41531_2025_1250_MOESM2_ESM.pdf-69-ENPP5
Genes (43): AMPD3, GBE1, SCAP, SLC14A1, SLC36A1, CLCN2, ITPKB, CHST10, ALKBH8, SDHC, TRPM4, ACY3, NT5C, NAAA, NAA30, SCP2, ABCB9, GPAM, SLC5A6, GALNT6, OASL, ITPA, NUDT7, KCNH3, B4GALNT3, GCH1, SLC25A36, KHK, ECHDC2, ARNT, AUH, NCEH1, PCYOX1, GLUD1, HADHB, GMPR, AMT, ABCG2, LYG1, AK3, PCBD2, NDUFB10, KCNS1

Column: 41531_2025_1250_MOESM2_ESM.pdf-70-SLC2A13
Genes (42): GCNT4, AQP3, NME6, NT5DC2, STARD4, TKT, CYP4F22, KCNB1, SLC45A3, PDXK, AK4, SLC16A5, NUDT16L1, ANKRD23, ABCD2, ACSF3, ELOVL7, KCTD6, NDST2, PDE7B, ADK, HSD17B13, B3GNT5, PI4K2A, PDK1, NOXRED1, KCNMB3, QDPR, CHRNB2, PFKFB3, PRDX3, DHRS4, INPP1, GNPDA2, SFXN2, DPAGT1, PTEN, PDHB, HPGDS, ABHD6, NMNAT1, NMRAL1

Column: 41531_2025_1250_MOESM2_ESM.pdf-71-AQP11
Genes (26): POFUT4, PIGP, KCTD21, P4HTM, PFAS, SLC9A8, ACBD4, KCNQ5, SLC25A29, ATP2A1, APOBR, DPM3, PNPLA1, FAHD1, ABCF1, MGAM, TAP2, INPP5F, MTF1, CYP21A2, AS3MT, DDAH2, GM2A, SULT1A1, PGAM5, TRPV2

Column: 41531_2025_1250_MOESM2_ESM.pdf-72-SYMBOL
Genes (34): HEXB, ITPR3, MICAL3, SPHK1, CHI3L1, PRDX2, GABRR1, KCNA6, KCNQ3, HSD17B2, TXNRD2, CHST15, HAGH, EXTL2, GAD1, DPEP1, ACADVL, ACADSB, ADPGK, ST3GAL1, HSD17B3, SLC25A37, CACNA1H, KCNA10, ALOX15B, FDFT1, SLC5A11, SLC45A3, SLC16A9, CHRNA4, GSTO2, ABO, KCNQ2, PDK2

Column: 41531_2025_1250_MOESM2_ESM.pdf-73-PGS1
Genes (41): SLC5A11, PXDN, CHI3L1, CTBP1, HSD17B2, GRIN2A, CKB, GCK, ATP5F1A, CHST6, ACADM, PGS1, GAD1, SLC4A2, B3GALNT1, PLPPR5, PLPP2, PLOD1, NDUFA9, KCNJ1, KCTD18, SLC45A4, DAO, DCTD, CYP2W1, KCNH2, ENTPD1, PIGQ, CACNA1H, DPEP1, KCNN2, BEST3, SLC12A7, TNXB, KCTD11, SLC6A2, TYW5, LPCAT1, CSGALNACT1, CYP4F8, LPCAT2

Column: 41531_2025_1250_MOESM2_ESM.pdf-74-ACADVL
Genes (39): LPCAT1, SLC24A4, KCNJ5, BSND, CHRNA3, SLC26A3, CNGA3, CYP26C1, AQP5, CTBP1, KCNQ1, SLC6A17, KCNQ3, PDE1C, NME3, SLC6A2, SLC5A11, TRPM7, CYP4F3, SLC7A5, PDE4D, DPYSL4, MGST1, NUDT13, AKR1C2, CACNA1H, AGPAT3, STARD4, CYP4F22, HSD17B3, GSTO2, DPEP1, CLC, ADH1B, PIGQ, PLPP2, PFKP, CHRNA2, PMM1

Column: 41531_2025_1250_MOESM2_ESM.pdf-75-ALOX15
Genes (38): PI4K2A, GALNT4, CYP26C1, NUDT1, THEM4, DPEP1, TXNRD3, SQOR, GPX1, CHI3L1, ATP10A, ATP2C2, CKB, AMT, NOX3, SLC6A17, SMPD3, CIDEA, ATP13A5, SLC5A11, CFTR, ISCA2, HAS3, BDH1, PGS1, TXNRD2, CYP2C18, KDM2B, TNXB, APOC4, ABO, HS3ST1, COX6A2, SLC35E3, CNGB1, KCNQ1, SLC44A4, NME4

Column: 41531_2025_1250_MOESM2_ESM.pdf-76-CHIT1
Genes (39): SLC7A9, NUDT7, GRIA1, ASPHD1, SLC35E3, CACNA1H, PIGQ, ATP10A, ABCF3, CFTR, CACNA1G, GPX7, HS3ST5, PTDSS1, PDE4C, SLC6A2, SQOR, HSD17B2, BDH1, GSTO2, COMT, AQP2, NPL, GABRR1, ADH6, CMPK1, PYROXD1, KCNQ2, ARNT2, SMPD3, ADPGK, PXDN, MGAT5, PGS1, CA12, GRID1, ENGASE, DPEP1, ALMS1

Column: 41531_2025_1250_MOESM2_ESM.pdf-77-COMT
Genes (39): SULF1, ST6GALNAC3, ATP9A, GALNT2, PDHA2, TXNRD2, CYBRD1, KCNA6, TNXB, ALG10B, CKB, ISCA2, PI4K2A, SLC12A7, ACADM, ENOX1, ENGASE, SLC25A37, PYROXD1, CFTR, GRID1, ADCY3, MOGAT2, GLT8D1, SLC2A9, DCTD, CA12, FUT8, MOGAT3, SLC9D1, ATP5MC2, DAO, STARD4, ADH4, PLPPR4, DPEP1, CYP26A1, AMY2B, ALDH18A1

Column: 41531_2025_1250_MOESM2_ESM.pdf-78-CYP2W1
Genes (34): GAD1, SLC5A2, KCNA6, DPYSL4, APOE, SLC8A1, CSGALNACT1, PLPPR5, PLCH2, DCTD, ATP8B3, SLC30A5, HSD17B3, KCTD1, CYP4F2, RFK, B3GALNT1, KCNJ1, FDFT1, NPR2, ABO, SLC44A4, ADI1, ENGASE, CHI3L1, ABCF3, UQCRB, TYW5, ALG10B, TNXB, SLC24A4, KCNQ2, AKR1B1, PTDSS1

Column: 41531_2025_1250_MOESM2_ESM.pdf-79-MINA
Genes (41): TXNRD2, HEPHL1, RDH14, IP6K3, HSD17B3, KCNQ2, PLPPR3, CKB, SULT1C2, PRODH, GRIN2A, CHI3L1, PI4K2A, SLC27A2, AGPAT3, SLN, ACSF3, ALMS1, MGAT5B, ENGASE, SLC45A3, ISCA2, SLC7A7, GLOD4, CNGA3, SLC61A1, ADH1B, GAD1, CBR1, KCNG2, ABCC4, KCNJ1, MGST1, ATP10A, SLC1A7, MSR1, ZC3H12A, ADCY9, SLC4A2, SLC38A3, PLIN5

Column: 41531_2025_1250_MOESM2_ESM.pdf-80-KCNJ1
Genes (41): NT5C, KCNS3, CHIT1, DGKQ, ST6GALNAC3, PDE4D, PDE1C, BSND, CNGA3, GPD1L, CACNA1C, KCTD1, HSD17B3, GLT1D1, CHI3L1, NR1H2, GAL3ST4, OXCT2, TNXB, ENGASE, CACNG2, PLPP7, TBXAS1, SLC1A7, KCNQ2, SLC7A7, CYP4F8, KCNA6, ACSL5, SLC45A3, SLC12A7, PDK1, CACNA1G, CHST15, ALKBH4, MOGAT3, PIKFYVE, EDN2, HSD17B2, GSTO2, CKB

Column: 41531_2025_1250_MOESM2_ESM.pdf-81-CA8
Genes (42): CACNG4, CHRNA2, MOGAT2, PXDN, ALMS1, KCNC3, HSD17B3, PLIN5, STEAP3, EPHX2, SLC35B4, LPCAT1, PI4K2A, SLC5A11, B3GALNT1, GAD1, PIGQ, NAPRT, DGAT2, PGS1, ENGASE, PTDSS1, PLPP2, DPEP1, HAAO, CFTR, NOS3, TAP2, UQCRB, CKB, LYZ, ELOVL7, HSD17B2, GIP, TH, FUCA1, CHRNB4, ACADM, SLC44A4, RYR1, TRPM7, AIFM3

Column: 41531_2025_1250_MOESM2_ESM.pdf-82-GSTO2
Genes (36): PI4K2A, ATP10A, ADH1A, PLPP2, TYR, SPTLC3, CACNG2, KCNQ2, CMPK1, APOC2, ADCY3, GPD1L, B4GALNT3, GALNT2, ATP1B1, EPN3, CHRNA5, KCNJ6, EPHX2, NR1H2, PLIN5, GRIN2B, GAL3ST3, TNXB, B3GALNT1, SLC61A1, KCNB1, CHRNA3, KCNG2, ISYNA1, KCNK9, CKB, ATP8B3, HS3ST1, CBR1, AGPAT3

Column: 41531_2025_1250_MOESM2_ESM.pdf-83-ABCC8
Genes (34): MOGAT2, CACNA1C, CHRNB4, HEPHL1, SIAE, CYBRD1, KCNJ5, CNGA3, CFTR, SLC6A2, ADCY10, SLC44A4, APOB, PTGR3, GRID1, QTGAL, CHIA, HSD17B2, KCNMB3, PLPP2, MGAT5, LYZL2, HSD3B7, TAP2, BSND, TNXB, CACNA1H, PFKP, COQ7, HIF1AN, CACNG4, ATP10A, BDH1, KCNQ1

Column: 41531_2025_1250_MOESM2_ESM.pdf-84-SYMBOL
Genes (36): ATP2B2, GAPDH, APOB, MBOAT7, ENOX1, SLC6A12, SLC4A8, CBR4, SLC26A1, BEST4, SLC8A1, SLC4A11, MAN1B1, DECR2, NT5C1A, DGKQ, TNXB, IMPA2, G6PC2, PRDX3, SLC6A19, CYP4F2, FABP6, ACSF3, GLB1L, GABRB1, ST6GALNAC6, AGPAT1, SLC25A24, CPE, ISYNA1, SLC22A23, CHST4, BSCL2, NRIP1, PLD1

Column: 41531_2025_1250_MOESM2_ESM.pdf-85-ACOT12
Genes (39): SIRT6, FUT2, UPP1, ATP8B3, LEP, ACSS3, PDE4A, BCO2, HSD3B7, ASPNAT, CETP, NT5C1A, ADPGK, IFI30, NNMT, GABRR1, DGKQ, ISYNA1, PDE6B, CYP2W1, FMO3, CHRNE, ADCY7, SLC1A7, SLC26A1, IVD, SLC6A12, MCAT, ACSS1, LRAT, CYP27A1, COX19, CYP51A1, KCNMA1, CYP4V2, CYP4F2, XYLT1, SNCA, ELOVL7

Column: 41531_2025_1250_MOESM2_ESM.pdf-86-SLC4A11
Genes (38): ACMSD, COX19, TNXB, ITPKA, PDHA2, CYP19A1, ACSS1, PCBD1, THNSL1, PDE1C, CYP2W1, SLC4A11, MOGAT1, NAT14, CACNA1I, SLC15A3, KCTD18, NUDT1, SLC38A3, CYP4F11, NT5C2, ST3GAL1, GFPT1, PDE4A, SCCPDH, HSD3B7, ATP6V0A2, MGAT5, ISYNA1, SLC44A4, KCNH3, TXNRD1, TYW5, SLC24A4, GLRX3, SLC39A14, PLPPR5, ADPGK

Column: 41531_2025_1250_MOESM2_ESM.pdf-87-PLD2
Genes (35): PDE4A, CERS2, ITPKB, ST8SIA2, CYP2W1, FN3KRP, ADSS1, ST6GALNAC4, PCBD1, ACSF3, PLD2, ASAH1, SLC44A4, MVK, GLRX3, SLC41A1, SLC39A14, HPGDS, FUT2, SLC4A11, NQO2, ABHD8, DGKQ, CYP27C1, UST, UCP1, CETP, NDUFS5, TNXB, UPP1, CHST4, AQP4, BEST4, CNP, HSD3B7

Column: 41531_2025_1250_MOESM2_ESM.pdf-88-MFSD10
Genes (37): CYP2W1, AMPD3, ASAH1, PIGO, QSOX1, SCCPDH, SLC25A44, ABCC9, MICAL3, DGKQ, PLD1, ATP6V0A2, KCNN3, TNXB, AASS, APOE, CKB, HCN4, G6PC2, CERS2, FN3KRP, COMT, BPGM, ACSF3, IFI30, DECR2, SLC25A26, GMPR, GRXCR2, SLC27A3, MVK, B3GALT6, NT5C1A, DPYSL2, ISYNA1, EPX, SLC44A4

Column: 41531_2025_1250_MOESM2_ESM.pdf-89-ITPR3
Genes (38): KCTD12, NME2, HK2, MGAT5, IDUA, ACAT1, CA8, ABCA4, CYP2W1, TET2, DECR2, GRIN2A, SLC47A1, KCNN3, HADHA, CMPK1, NUDT1, CFTR, ADPGK, PDE4B, ABCC5, FUT2, SLC22A17, B3GALT6, HSD3B7, CYP17A1, ACSF3, ATP6V0D1, TNXB, COX19, B4GALNT1, KCNH3, HSDL1, ECH1, SLC4A11, EHD1, SLC44A4, STARD5

Column: 41531_2025_1250_MOESM2_ESM.pdf-90-SLC4A11
Genes (33): SRD5A1, IDUA, AANAT, KCNN3, MVK, ENOX1, SCLY, ISYNA1, HSD3B7, SLC4A11, SCNN1A, TAP2, FN3KRP, TNXB, ACSF3, SLC35F3, SLC12A4, DDAH2, KCNH3, CYP4V2, QSOX1, ADCY6, NT5C2, KDM3B, GLUL, ELOVL4, CACNA1C, UCKL1, LRAT, CHRNE, HSD17B1, NQO2, B3GALT1

Column: 41531_2025_1250_MOESM2_ESM.pdf-91-TRPC6
Genes (38): LRAT, ISYNA1, DGKQ, CACNA1B, NAAA, SLC25A15, LOXL4, UCP2, SLC47A1, ITPKA, UGT8, MVK, ENO3, SUCLG1, OXCT2, COX8C, COX4I2, CACNA2D4, ECI2, KCNAB2, SLC24A4, HYAL2, CYP4F3, B4GALT4, D2HGDH, NUDT1, TNXB, B3GNT4, C3, GUK1, TCN2, AMPD3, PDE6G, DDAH2, SCO2, GRIA1, AQP11, SNCA

Column: 41531_2025_1250_MOESM2_ESM.pdf-92-HYAL2
Genes (36): SLC24A4, ST6GALNAC6, SLC1A7, CKB, INPP5E, SCCPDH, GFPT1, SLC27A3, ALDH1B1, KCNT1, LOXL4, SLC44A4, SLC38A3, PLPP6, SLC8A1, GRIN1, HYAL2, PLPPR5, KDM4C, TYW5, UCP1, NUDT1, SCNN1A, MVK, APOE, CYP4F2, UPP1, PLPP3, EPX, KDM2B, CLIC1, TNXB, KCNN3, IFI30, KCNN1, CERS2

Column: 41531_2025_1250_MOESM2_ESM.pdf-93-SLC39A14
Genes (39): ELOVL7, GMPR, HSD17B14, DDAH2, MSRB3, CAV3, DBH, GLRX, RIOX2, SLC45A3, SLC39A14, SLC1A7, IFI30, KCNN3, SLC26A1, SLC38A3, NMNAT3, TNXB, CYP4F12, MVK, ZC3H12A, GALNT9, ISYNA1, NT5C2, ELOVL5, ACAT1, ACSS1, PLA2G1B, UPP1, FN3KRP, SLC75A1, PMM1, ATP11A, HTR3D, B3GNT3, SLC47A1, GRIA1, PAPSS1, AS3MT

Column: 41531_2025_1250_MOESM2_ESM.pdf-94-COX19
Genes (40): TRPM4, CACNG5, ISYNA1, GRIA1, PECR, ADPGK, TAP2, UGT8, CNGA3, GABRP, SCNN1G, UAP1, COQ2, CYP4F2, SLC44A4, KCNN3, CBR1, PCBD1, ACSF3, TRPC6, GALNT9, FUT2, PLD1, GRIK3, AMPD3, MMAB, PPA1, AQP4, NME3, ALAS1, UCKL1, SLC45A3, MDH2, CLCN3, ADCY5, ABHD6, PAPSS1, TNXB, LRAT, COX4I2

Column: 41531_2025_1250_MOESM2_ESM.pdf-95-KCNN3
Genes (37): PNMT, GALNT17, AGPAT1, PDHX, EPX, SLC24A4, TNXB, SLC25A27, PLPP2, AS3MT, PGS1, KDM2B, CERS2, FMO1, PDE1C, DGKQ, AMPD3, SLC7A7, KCNB1, SCNN1A, CLCN2, MVK, GRIN1, CYP4F11, FMO2, NT5C2, ARNT, NT5C1A, UCKL1, SLC1A4, CYP4F2, UPP1, UGT8, ACADSB, MICAL3, COX4I2, GPD1L

Column: 41531_2025_1250_MOESM2_ESM.pdf-96-SCNN1A
Genes (36): SLC6A12, GALNT9, NXN, PLA2G1B, BSCL2, TNXB, ITPKB, TRPM4, NAT14, NUDT1, SLC47A1, COX19, PGAM5, AASDHPPT, COX4I2, SLC4A11, STARD13, SLC22A15, SLC44A4, SLC6A7, LCT, ATP11A, THNSL1, ITGB3, SCNN1A, ACBD4, SLC26A1, CD36, CKB, TXNRD1, GCDH, DDAH1, CA8, ACACA, KCNAB2, DDAH2

Column: 41531_2025_1250_MOESM2_ESM.pdf-97-ISYNA1
Genes (36): GABRA4, PDE9A, HLCS, TNXB, ISYNA1, UGT8, ATP11A, ELOVL7, SLC4A11, CYP51A1, CKB, ASPNAT, CBR4, CP, CYP4V2, TXNRD2, INPP5B, PLA2G1B, DGKQ, CYP27A1, GLYATL1, ADCY4, ATP2B4, CD36, CYP2W1, KCNN3, CERS2, BCO2, UPP1, SLC26A1, SCNN1A, ITPKB, B3GALT1, SLC11A2, SFXN4, SLC44A4

Column: 41531_2025_1250_MOESM2_ESM.pdf-98-IDUA
Genes (36): HLCS, BEST4, ST6GALNAC3, GABRA4, PDHX, ATP6V0A2, SMPD1, PCBD1, KCNF1, UCP3, MME, NOS2, CFTR, B3GAT3, DGKQ, PLA2G4E, ST6GAL2, TAP2, CYP2S1, COQ2, SCNN1A, GNMT, KCNN3, IMPA2, GALNT9, AS3MT, ISYNA1, CHRNE, BPGM, SLC35E1, TNXB, SLC44A4, STEAP3, TXNRD1, KCNJ15, ELOVL4

Column: 41531_2025_1250_MOESM2_ESM.pdf-99-CKB
Genes (30): KCNJ15, NOS2, CYP27A1, CKB, ADCY6, KDM2B, PDE3A, MAT1A, SLC47A1, LRAT, VKORC1, CYP4F11, SCNN1A, GLUL, STEAP2, HSD3B7, ACMSD, SLC4A11, CERS2, ACSF3, DCXR, PLA2G1B, GRIN2A, MVK, AMPD3, GABRP, GLYATL1, NT5M, PIK3R1, SLC44A4

Column: 41531_2025_1250_MOESM2_ESM.pdf-100-SYMBOL
Genes (33): ECHDC2, AOAH, KCNAB2, FABP6, AGPAT1, TKT, LMF1, ABHD6, MAN2B1, PDK2, LDHAL6A, PANK1, HSD17B8, KCNQ1, NUDT16L1, ASPG, MGAT5, SCP2, CLCN7, TNXB, SLC25A1, ACADS, COASY, ANGPTL8, PPOX, NME3, ACSF3, HAGH, CYB561, SLC45A4, SLC16A5, AGPAT3, ENPP4

Column: 41531_2025_1250_MOESM2_ESM.pdf-101-NAAA
Genes (39): NAT9, SULT1A2, PDE6B, EPHX4, DEGS2, NOX3, CPT1B, SLC14A1, SLC49A3, ATP8B4, TRPM2, SMPDL3A, HS3ST6, SLC25A24, MGAT5, KCNA1, SLC45A4, INPP5A, CHST4, HAGH, SLC16A5, MSRA, APOL1, CLCN7, ABCC5, SREBF1, ATP6V0E2, GRIN3B, KCNQ3, SLC25A47, TTYH3, ELOVL7, SLC6A11, ABHD8, ATP11A, ENPP4, B4GALT7, CMPK1, LMF1

Column: 41531_2025_1250_MOESM2_ESM.pdf-102-FMO3
Genes (40): SLC4A11, SLC27A2, KCTD15, SLC45A4, CHST1, SLC13A5, FDFT1, NT5DC2, SLC6A18, FXN, PTGR3, LMF1, DPEP1, PTGES, MGAT5, MANEAL, NT5C, GCNT4, SLC27A1, GLRX3, ACBD3, INPP5B, PLPP3, CLCN7, GGH, ECHDC2, HS3ST6, DPYSL5, ISYNA1, SULF1, SLC25A1, GFPT1, IP6K2, PDE8B, AQP3, TTYH3, SLC44A4, ASPA, GALK2, ASPHD1

Column: 41531_2025_1250_MOESM2_ESM.pdf-103-NME3
Genes (37): DGUOK, HAGH, GCNT4, SLC4A11, HS3ST6, INPP1, NUDT16L1, KCNH3, TTYH3, CLCN7, PLCH2, PTGES, GSTM2, SLC36A1, P2RX2, ABCG4, KCNQ1, CSGALNACT2, SLC26A1, ST6GALNAC1, SLC39A13, GALNT9, GRIN3B, SCP2, NR1H3, LPCAT1, SLC60A1, GCK, TNXB, TRPM2, TYW5, CHPT1, LMF1, SREBF1, PTGR3, PGAM2, SLC45A4

Column: 41531_2025_1250_MOESM2_ESM.pdf-104-SCN3B
Genes (40): HSD17B14, SULT1A2, DEGS2, AKR1E2, ITPKB, SLC19A2, SCP2, ENPP2, GPX4, KCNQ1, CTBP1, TKT, SLC32A1, PIK3CD, GRIN3B, HPGDS, DDAH2, LMF1, SLC6A5, GALC, PON2, NR1H3, GLT8D2, SLC45A4, ABCA4, ATP2A1, PMM1, SLC44A4, SLC26A9, PDK2, BEST4, TNXB, SLC9A3, SLC38A3, ACOX3, MGAT2, PDE9A, CACNA1H, CACNB2, AGPAT3

Column: 41531_2025_1250_MOESM2_ESM.pdf-105-ABCC5
Genes (40): PPA1, CERS2, ATP2A1, CYP1A1, TH, GALK2, SLC26A9, LPCAT1, QSOX2, ABCA7, NUDT16L1, HS3ST6, HS6ST1, SLC9A3, BDH1, SLC26A6, GCNT4, ST8SIA2, TTYH3, GPX6, SLC6A18, NAT9, SLC44A3, ASL, MGAT5, SLC49A3, KDM3B, HPGD, SLC14A1, LMF1, GNMT, INPP5B, ATP4B, CLCN7, PLCG2, ASPHD1, PI4K2A, OGDHL, ABHD6, TRPM5

Column: 41531_2025_1250_MOESM2_ESM.pdf-106-KCNMA1
Genes (37): ALAS1, ATP5MC2, GLRX3, SLC44A4, COMT, HYAL1, DIO3, GSTM2, PDHB, QSOX1, CLCN7, ISYNA1, PAOX, KCNN3, SLC25A45, SLC49A3, NT5DC2, GMPR, NPC1, SLC45A4, SMPDL3B, NME3, PIGQ, FLAD1, TTYH3, KCNS1, TNXB, UCP1, HS3ST6, ASPG, SLC9A8, ABO, ECHDC2, CERS2, GNMT, LMF1, PDK4

Column: 41531_2025_1250_MOESM2_ESM.pdf-107-TKT
Genes (35): SLC4A11, MGAT5, AASS, KCTD2, TTYH3, TRPM2, SLC47A1, EXT1, NUDT16L1, GNMT, HSD17B1, CRLS1, TH, ACSF3, AS3MT, GCNT4, CMBL, NUDT1, SREBF1, PON1, MGLL, SLC9A5, CLCN7, SLC46A2, DAGLB, TRPV2, SULF2, SOD3, GRIN3B, NME3, LMF1, PDE9A, ASPHD1, SPNS1, HAGH

Column: 41531_2025_1250_MOESM2_ESM.pdf-108-CLCN7
Genes (39): B3GALT1, AGPAT3, GGT7, FDFT1, SREBF1, DDAH1, AKR1B1, SLC26A9, PDHB, PIP4K2A, FAHD1, SLC6A18, KCNQ1, KCNN3, SULT2B1, CMPK1, NME3, DPYSL5, ATP8B4, ASPHD1, ADH6, SLC6A6, INPP5F, SLC25A47, TRPV2, KCNH3, LDHC, PDE4C, SLC4A11, GALNT9, ATP2A1, CA5A, ECHDC2, LMF1, TRPV3, KCNS1, COQ8A, KDM3B, QSOX1

Column: 41531_2025_1250_MOESM2_ESM.pdf-109-SLC46A2
Genes (40): PTGR3, AGXT, DDAH1, SLC4A11, SLC25A47, DCTD, ECHDC2, PDK4, GNMT, NUDT16L1, SLC45A3, CYP27C1, SNCA, CSGALNACT1, SLC44A3, SLC2A8, PPCDC, UGGT2, COMT, KCNA6, SLC16A7, SLC46A2, KCTD14, PLD6, INPP5F, TRPM4, CA12, TNXB, GPX3, ABCA7, ISYNA1, SLC6A5, TRPM8, KCNQ1, KCTD18, GMPR2, KCNG2, ASPG, INPP5B, PI4K2A

Column: 41531_2025_1250_MOESM2_ESM.pdf-110-P2RX2
Genes (39): KCNK3, AQP5, GRIN2C, TNXB, COASY, DPYSL5, PSPH, PCYOX1, ATP8B4, SLC10A2, SLC45A3, IP6K1, LIPA, TRPM5, ENO1, D2HGDH, ADK, SCP2, HSD17B8, LMF1, CERS2, LPGAT1, KCTD1, GFPT1, SULF2, PGAM2, CHST10, GALNT7, NR1H3, ACAD9, BCAT1, COX7A2, HSD17B1, TYW5, QSOX1, NUDT19, KCNMB3, PFKFB3, CYP1A1

Column: 41531_2025_1250_MOESM2_ESM.pdf-111-TNXB
Genes (37): PSAT1, SLC5A6, GABRG1, TH, KDM5B, ABO, SLC6A7, ATP5MC2, CYP1A1, ATP8B4, INPP5E, KCNA6, GCNT4, SCN8A, ACOX2, SULT2B1, PDE6B, SLC44A4, SLC2A8, PIK3CD, TTYH3, TNXB, PDE9A, PON2, TP53I3, SCP2, PLPP7, IPPK, SCN3B, KDM4C, HPDL, ADSS1, ECHDC2, NKX2-3, PIK3R5, NAT9, HS3ST1

Column: 41531_2025_1250_MOESM2_ESM.pdf-112-GLRX
Genes (39): GRIN2C, GABRB3, SLC61A1, SLC6A7, LDHAL6A, HAGH, CLCN7, GAD2, PON1, ST6GALNAC1, KCTD14, GSTM4, HS3ST1, GLRX3, TNXB, CYP11B2, ISYNA1, ELOVL7, PGS1, B4GALNT3, GRIN2B, CACNA1D, DGKG, ST8SIA5, GMPR, SLC45A4, PIK3R1, NAT2, GALNT8, DGKI, FASN, PMM1, FABP6, KCNA3, ITPKB, HSD17B14, SREBF1, NKX2-3, ACSS1

Column: 41531_2025_1250_MOESM2_ESM.pdf-113-SLC45A4
Genes (39): SREBF1, CACNA1H, ISYNA1, SLC4A11, SLC16A5, PI4K2A, HAS3, SLC27A1, HSD17B14, KCTD14, ITPA, TH, POMT2, NME3, DMGDH, ACBD6, PDE8B, PON1, CLCN3, ABCG4, KCNN3, NT5DC2, KCTD6, SLC2A13, PAM, AGPAT3, APOL1, SLC45A4, CTBP1, GCK, TNXB, NUDT17, GNPTAB, GRIN2C, ABCC4, LMF1, CHST4, KCTD15, ACOT11

Column: 41531_2025_1250_MOESM2_ESM.pdf-114-COX7A2
Genes (42): SPTLC2, NDUFC2, NADSYN1, INPP5F, NME3, PDE8B, KCNK3, AIFM2, NDUFA9, SLC25A1, NXN, CYP1A1, FADS6, B3GALT4, CERS2, GALNT9, INPP5B, B3GNT4, SLCO4C1, SLC75A1, PTGR3, KL, AKR1E2, SLC41A1, CHST1, DPYSL2, BCAT1, MGAT5, SLC44A3, SRD5A2, HSD3B2, APOL1, ALAS1, KDM3B, TRPV2, AMPD3, KCNK9, GNMT, TNXB, EGLN1, PDK4, SLC2A5

Column: 41531_2025_1250_MOESM2_ESM.pdf-115-CDADC1
Genes (40): DEGS2, SLC49A3, AKR1E2, SLC39A13, SLC45A4, SCN3B, ATP8B4, ASPHD1, TTYH3, SLC4A11, HK3, HS6ST1, TNXB, TH, ENPP4, APOC3, LCT, KCTD1, EBPL, KCNQ1, GRIN3B, FABP6, LSS, ALG10, RDH5, CYBRD1, ENPP2, NT5C, ST8SIA5, COX7A2, SLC6A7, GAD2, ADK, TKT, ITPA, PGAM2, CLCN2, ASPG, PGAM5, PAOX

Column: 41531_2025_1250_MOESM2_ESM.pdf-116-SULF2
Genes (40): SLC1A1, UGGT2, ATP8B4, PGAM2, HSD17B3, SULT2B1, SLC13A5, B3GNT5, ANGPTL8, PDE6B, BCAT1, SCN8A, GSTM2, GALNT8, GABRB3, ECHDC2, PPARD, TRPM5, PIGP, CERS2, GCNT4, KCNA1, FDFT1, ACADS, ISYNA1, HS6ST1, TNXB, PYROXD1, SOD3, LMF1, LPCAT1, ITPKB, PDK2, SLC25A47, PTGR3, TTYH3, GPX3, HSD17B4, MAN2B1, FASN

Column: 41531_2025_1250_MOESM2_ESM.pdf-117-ELOVL7
Genes (35): HACL2, CACNA1E, ASAH2, PDK4, NUDT18, TTYH3, SOD3, ISYNA1, GSTA4, SULF2, MANEA, ST8SIA2, MGLL, KCNK9, PDK2, ST3GAL1, PDHX, P2RX2, SLC45A4, ENPP4, NT5DC2, PIP4K2A, NKX2-3, SLC30A3, ABCG4, CHRNA5, GCNT4, GSTM4, GABRB3, PGS1, SMPDL3B, KCTD15, HS3ST3A1, AASS, PXDN

Column: 41531_2025_1250_MOESM2_ESM.pdf-118-SLC30A3
Genes (40): IDUA, ATP6V1B1, SLC9A8, SLC61A1, HS3ST1, SLC45A4, CYP4F11, CEPT1, KCNK10, MGAT5, CHRNB2, CACNA1E, TTYH3, SULT4A1, AGXT, ABCC4, TH, INPP1, CHRNA3, AQP5, SCP2, PLD6, ACAD9, PON1, SLC36A2, KCNQ1, SLC6A7, GNMT, SLC25A29, TRPV1, COASY, HILPDA, ACADS, NOX3, DERA, QTGAL, NOX4, ATP5PO, PDE6B, ENPP2

Column: 41531_2025_1250_MOESM2_ESM.pdf-119-TTYH3
Genes (41): KCTD2, INPP5A, GRIK1, SLC25A1, PDHB, ST3GAL1, GRIN3B, SULF2, TNXB, PDE4D, CLCN3, ISYNA1, MGAT5, ABCB8, ATP5F1A, NUDT12, PDE11A, GALNT14, SLC49A3, KCNA4, CERS2, SULT1A1, CLCN7, PDK1, TH, CHAT, SLC4A1, DCTD, MICAL1, BCAT1, TAP2, DDAH1, ACAD9, B4GALNT3, PGAM2, ODC1, GLRX3, SREBF1, SLC4A11, LGSN, AMPD3

Column: 41531_2025_1250_MOESM2_ESM.pdf-120-TRPV2
Genes (30): GPX3, SLC47A1, SLC45A4, PDE6B, GLT8D1, HEPHL1, GALNT9, APRT, ABCC4, CYB5R3, GABRB3, SLC32A1, PLPP6, SLC44A4, TRPM2, SLC8A1, NAA40, FABP6, SLC39A11, CA8, GLRX3, INPP5F, ADCY9, CLCN7, B3GNT5, TRPM5, SLC4A11, SLC36A3, SCN3B, CACNB1

Column: 41531_2025_1250_MOESM2_ESM.pdf-121-Unnamed_0; 41531_2025_1250_MOESM2_ESM.pdf-122-Unnamed_0
Genes (7): CBR3, ADH4, FUT3, ACOT1, CHI3L1, FUT5, GPX7

Column: 41531_2025_1250_MOESM2_ESM.pdf-123-probeID
Genes (16): PKLR, NAGLU, PIK3CA, NAAA, PCYOX1, LCT, BST1, ARSA, ACSF2, HSD17B14, ADH4, IDUA, ACOT8, SNCA, PRPSAP1, ITPA
